Paper: PMC8549347 (part 5 of 7)
Source: Rummagene, which extracts columns of genes from supplementary tables. Genes are given as human symbols even where the study used another organism, and not in the table's order.

Column: 12859_2021_4412_MOESM3_ESM.xlsx-Wilcoxon_intact-A2M
Genes (1757): A4GALT AASS ABCA1 ABCA6 ABCB1 ABCB5 ABCC4 ABCG2 ABHD17C ABHD3 ABHD5 ABL1 ABLIM1 ABTB2 ABTB3 ACACB ACKR3 ACO1 ACOT1 ACOT13 ACOT7 ACOX1 ACP2 ACP5 ACSL3 ACSL4 ACSM3 ACTB ACYP2 ADAM12 ADAM17 ADAM23 ADAM28 ADAMTS17 ADAMTS2 ADAP1 ADCY3 ADCY9 ADGRB3 ADGRE2 ADGRG5 ADGRV1 ADIPOR2 ADTRP AFDN AFF3 AGPAT4 AGPAT5 AGRP AHNAK AHR AIFM1 AK4 AK5 AK8 AKAP12 AKAP6 AKR1B1 AKR1C1 AKR1C2 AKR1C3 AKR1D1 ALAS1 ALCAM ALDH1A1 ALDH1A2 ALDH2 ALG13 ALG9 ALK ALOX15B ALOX5AP ALPL AMIGO2 AMOTL1 AMPD3 AMPH ANGPTL4 ANK2 ANK3 ANKH ANKRD22 ANKRD26 ANKRD28 ANKRD55 ANLN ANOS1 ANXA1 ANXA2 AOC3 AP1B1 AP1S3 APBA2 APBB2 APIP APLP1 APOBEC3A APOBEC3C APOC1 APOE APOL2 AQP3 AR ARAP2 ARC AREG ARG2 ARHGAP10 ARHGAP24 ARHGAP31 ARHGAP32 ARHGEF28 ARL4D ARMC8 ARRDC4 ARSG ARSI ASF1B ASGR1 ASPM ASTL ATAD1 ATAD2 ATF3 ATF6 ATF7IP2 ATOSA ATP1B1 ATP1B3 ATP2B4 ATP2C1 ATP6V0D2 AURKA AURKB AUTS2 AVEN AVPI1 AXDND1 AXL AZI2 AZU1 B3GALNT2 BAALC BACH2 BAG3 BAIAP2 BAMBI BANK1 BASP1 BATF BBLN BBS5 BCAR3 BCAS2 BCAT1 BCL11A BCL11B BCL2 BCL2A1 BCL2L11 BCL7A BCR BEST1 BEX1 BEX3 BFSP2 BHLHE41 BICDL1 BIRC3 BIRC5 BIRC7 BLK BLOC1S2 BLVRB BMP6 BNC2 BORCS5 BRAT1 BRCA2 BRI3 BRIP1 BSG BTG2 BUB1B C10orf90 C12orf75 C16orf54 C1QA C1QB C1QC C1QTNF1 C1orf21 C2 C5AR2 C8A C8B C9 CA1 CA12 CA2 CA5A CA8 CABLES1 CADM1 CADPS2 CALB1 CALM3 CAMK1D CAMK2D CAMK4 CAMP CAPG CARD11 CARMIL1 CASS4 CAVIN2 CAVIN3 CBFA2T3 CBLB CCDC138 CCDC144A CCDC18 CCDC181 CCDC183 CCDC30 CCDC80 CCDC83 CCDC88A CCL13 CCL18 CCL2 CCL20 CCL21 CCL22 CCL23 CCL3 CCL4 CCL4L2 CCL5 CCL7 CCNA2 CCNB1 CCNB2 CCND1 CCND2 CCSAP CCSER1 CD109 CD14 CD163 CD177 CD1A CD1B CD1E CD2 CD207 CD22 CD226 CD247 CD274 CD28 CD2AP CD300E CD36 CD3D CD3E CD3G CD59 CD6 CD63 CD69 CD7 CD70 CD74 CD79A CD79B CD80 CD83 CD84 CD86 CD8A CD9 CDA CDC14A CDC20 CDC25C CDC42BPB CDCA3 CDCA5 CDCA8 CDCP1 CDH1 CDH20 CDH23 CDK1 CDK6 CDKL2 CDKN2A CDKN2C CDKN3 CDT1 CEACAM8 CEBPD CECR2 CEMIP CEMIP2 CENPA CENPE CENPF CENPK CENPM CENPO CENPP CENPU CENPW CEP128 CEP44 CEP55 CEP78 CERS4 CERS6 CFAP161 CFAP251 CFD CGAS CHAF1A CHCHD10 CHCHD6 CHDH CHI3L1 CHIT1 CHKA CHN1 CHN2 CHRM3 CHST15 CHSY1 CHSY3 CIRSR CIT CITED2 CKAP2L CKB CKS1B CKS2 CLBA1 CLCN3 CLDN1 CLDN12 CLEC10A CLEC11A CLEC17A CLEC1A CLEC2D CLEC4E CLEC4F CLEC5A CLIC2 CLIC3 CLIC4 CLIP2 CLMB CLNK CLSPN CLU CMC1 CMSS1 CMTM8 CNKSR3 CNOT6L CNR1 COBLL1 COL19A1 COL1A1 COL1A2 COL23A1 COL4A2 COL6A1 COL6A2 COLEC12 COLGALT2 COMT CORO2A COXFA4L3 CPE CPM CPVL CRABP2 CRADD CREB5 CREG1 CRH CRIM1 CRIP1 CRIP2 CRISPLD2 CRYAB CRYBG1 CRYM CSF1 CSF2 CSF2RA CSGALNACT1 CST3 CST6 CST7 CSTA CSTB CTAG2 CTC1 CTH CTLA4 CTNNAL1 CTSA CTSB CTSC CTSG CTSK CTSL CTSW CTSZ CTTN CTTNBP2NL CXADR CXCL1 CXCL11 CXCL13 CXCL14 CXCL2 CXCL5 CXCL8 CXCL9 CXCR3 CYB5A CYP1B1 CYP20A1 CYP27A1 CYP7B1 CYSLTR2 CYTH3 DAAM2 DAB2 DAB2IP DACH1 DAPK2 DAPP1 DBF4B DBI DBT DCLRE1B DCN DDHD1 DDIT3 DDX60L DEFB1 DENND4C DENND5A DEPDC1 DEPDC1B DEPP1 DESI2 DGKH DHRS3 DHRS9 DHX33 DHX34 DIAPH3 DIP2C DIXDC1 DLC1 DLGAP5 DNAAF1 DNAH2 DNAH5 DNAH6 DNAJA1 DNAJA4 DNAJB1 DNAJB4 DNAJC5B DNASE2 DNASE2B DNM1 DNMBP DOCK11 DOCK3 DOCK4 DOK7 DOP1B DPF3 DPP4 DPYS DPYSL3 DRAM1 DST DTL DTNA DTX1 DTYMK DUSP16 DUSP4 DUSP6 DUT DYRK3 E2F1 E2F7 E2F8 EBF1 EBI3 ECE1 EDA EDARADD EDN1 EEIG1 EEPD1 EFNA5 EGLN1 EGR1 EGR2 EIF2AK3 EIF4A3 ELANE ELOVL6 ELOVL7 EML6 EMP1 EMP2 ENOX1 ENPP2 ENPP3 ENTPD7 EPAS1 EPB41L1 EPB41L2 EPB41L4A EPB41L5 EPHA4 EPHB1 EPHX2 EPN2 EPS8 EPSTI1 EREG ERN1 ERO1B ERRFI1 ESCO2 ESR2 ETS1 ETV3 ETV7 EVL EXOC7 EXT1 EYA4 EZH2 F11 F13A1 F3 FABP3 FABP4 FABP5 FADS1 FADS2 FAIM FAM110B FAM111B FAM117B FAM13A FAM149A FAM161B FAM168A FAM20C FAM3B FAM89A FARP1 FARP2 FBLIM1 FBN1 FBP1 FBXL2 FBXO32 FBXO45 FCAR FCER1A FCER2 FCGBP FCGR1A FCGR2B FCGR3A FCHO1 FCHO2 FCHSD2 FCN1 FDFT1 FDX1 FER FERMT2 FGD2 FGD4 FGD5 FGF10 FGF13 FGF18 FGFBP2 FGFR1 FGL2 FHIP1A FHIP2A FHIT FHL1 FILIP1L FLNB FLT1 FLT3 FLVCR2 FMN1 FMNL2 FN1 FNDC3A FNIP2 FOLR1 FOLR3 FOXK2 FOXO1 FPR2 FRMD4A FRY FSCN1 FSIP1 FSTL3 FTH1 FTL FUCA1 FXR2 FYN G0S2 GAB1 GADD45A GADD45B GADD45G GAL GALM GALNT3 GAN GAPDH GART GAS2L3 GAS7 GATA3 GBE1 GBP1 GBP3 GBP5 GCH1 GCHFR GCLC GCLM GCNT2 GCSAM GDA GDF11 GDF15 GEM GFOD1 GFPT2 GGH GINS2 GIPC1 GIPC2 GJB2 GK GLCCI1 GLDC GLIS3 GLRX GLT1D1 GLUD1 GLUL GM2A GNAI1 GNAO1 GNG11 GNG2 GNG4 GNG7 GNLY GOLGA6A GOLIM4 GOLM1 GPA33 GPAT3 GPC4 GPC5 GPC6 GPD1 GPR137B GPR141 GPR183 GPRC5A GPX3 GRAMD1B GRAMD2B GRB10 GREM1 GRIP2 GRK5 GRN GSN GSTO2 GTF2IRD1 GTSE1 GYS1 GZMA GZMB HAMP HAUS2 HAUS6 HBA1 HBB HBEGF HBQ1 HCK HDAC9 HEATR5B HECTD1 HELB HELLS HERC5 HERPUD1 HES1 HES4 HEXB HEY1 HIP1 HIVEP1 HIVEP2 HJURP HK2 HLA-DMB HLA-DPA1 HLA-DPB1 HLA-DQA1 HLA-DQB1 HLA-DQB2 HLA-DRA HLA-DRB1 HLA-DRB5 HMG20B HMGA1 HMGB2 HMGB3 HMGCS1 HMGN2 HMMR HMOX1 HNF1A HNF4G HOGA1 HOMER1 HOMER2 HOPX HOXA3 HP HPGDS HRH1 HRK HS3ST2 HS3ST3B1 HSD11B1 HSD3B7 HSF2BP HSH2D HSP90AA1 HSP90B1 HSPA1A HSPA5 HSPB1 HSPB7 HSPD1 HSPG2 HSPH1 HTR1E HTRA1 HTRA4 HYCC1 ICA1 ICOS ID2 ID3 IDH1 IDO1 IER2 IER3 IER5 IFI27 IFI44L IFIT1 IFIT2 IFIT3 IFITM2 IFITM3 IFNG IFNLR1 IFRD1 IFT122 IGF1R IGF2BP2 IGF2BP3 IGFBP2 IGFBP5 IGFBP6 IGLL5 IGSF21 IGSF6 IHO1 IKZF2 IKZF3 IL10 IL12RB1 IL12RB2 IL15 IL17RB IL18R1 IL1A IL1B IL1R1 IL1R2 IL1RAP IL1RN IL21R IL23A IL24 IL32 IL33R IL36RN IL6 IL7R INPP5A INPP5F INSIG1 INSR INTS6 IQCN IQGAP3 IRAG2 IRAK2 IRF4 IRF8 ISG15 ITGA6 ITGA7 ITGAD ITGB1BP1 ITGB3 ITGB4 ITGB5 ITGB8 ITK ITLN1 ITM2A ITM2C ITPKB JADE3 JAG1 JAKMIP2 JAML JARID2 JCHAIN JMY JSRP1 JUN KANK1 KAZN KCNA2 KCNAB1 KCNE1 KCNE5 KCNIP1 KCNJ2 KCNMA1 KCNN4 KCNQ5 KDM2B KEL KIAA0319 KIF14 KIF16B KIF18A KIF18B KIF20A KIF21A KIF23 KIF24 KIF26B KIF2C KIF4A KIR2DL4 KIR3DL1 KIT KLF12 KLHDC8B KLHL14 KLHL15 KLHL25 KLHL29 KLHL6 KLK4 KLRC1 KLRC2 KLRD1 KLRG1 KNL1 KPNA2 KRT17 KRT5 KSR1 KYNU LAIR2 LAMB1 LAMP3 LAPTM4B LARGE1 LBH LDHB LDHC LDLR LDLRAD4 LEF1 LGALS1 LGALS2 LGALS3 LGALS3BP LGMN LGR4 LIF LILRB4 LIMA1 LINGO2 LMCD1 LMNA LONRF3 LPAR1 LPAR3 LPL LRCH1 LRIG1 LRPAP1 LRRC23 LRRK2 LSAMP LSP1 LTA4H LTB LTC4S LY6E LYPD3 LYVE1 LYZ LZTS1 MACC1 MAD2L1 MAEL MAFB MALT1 MAML3 MANF MAOB MAP1LC3C MAP3K13 MAP3K7CL MAP4K4 MAP7D2 MAPRE2 MARCKS MARCKSL1 MAST4 MATK MATN1 MB21D2 MCC MCEMP1 MCF2L2 MCM7 MCTP2 MDC1 MDK MDM2 ME1 MED12L MEF2C MELK MERTK MET MFHAS1 MGAM MGAT3 MGLL MGST1 MGST3 MIS18BP1 MITF MKI67 MLKL MLPH MME MMP1 MMP10 MMP12 MMP2 MMP7 MMP9 MN1 MND1 MNDA MOB1B MOB3B MOK MPC2 MPPE1 MPZL3 MRC1 MREG MRPS33 MRPS6 MS4A1 MS4A4A MS4A5 MSLN MSMO1 MSR1 MT1E MT1F MT1G MT1H MT1M MT1X MT2A MTBP MTO1 MTSS1 MTUS1 MTUS2 MUCL1 MX1 MXD3 MYB MYBL1 MYBL2 MYC MYL6B MYL9 MYLIP MYO18B MYO1D MYO1E MYO6 MYOF MYOM2 NAALAD2 NAF1 NAMPT NARS2 NAV1 NAV2 NCALD NCAM1 NCAM2 NCAPG2 NCAPH NCEH1 NCF1 NCKAP5 NCKAP5L NCS1 NDC80 NDP NDRG1 NDUFS3 NEBL NECAB2 NEDD4L NEDD9 NEFL NEGR1 NEK1 NEK2 NELFCD NELL2 NES NET1 NETO2 NFAM1 NFATC1 NFATC2 NFE2L3 NFIA NFKB1 NFKBIA NFKBID NHSL1 NID1 NKD1 NKG7 NKX3-1 NLRP3 NMB NMRK2 NNMT NOA1 NOP10 NOS1AP NOSTRIN NPAS2 NPHP4 NPHS1 NR1H3 NR4A1 NR4A3 NRDE2 NRIP1 NRIP3 NRP1 NRP2 NRXN3 NTM NTRK2 NUF2 NUPR1 NUSAP1 OAS1 OASL OFD1 OPN3 OPRK1 ORAI1 OSBPL10 OSBPL11 OSBPL1A OSBPL3 OSBPL8 OSM OTUD1 P2RX1 P2RX7 P2RY14 P2RY6 P2RY8 P3H2 P4HA1 PADI2 PADI4 PAG1 PAK1 PALD1 PALLD PAM PAPLN PAPOLG PAPSS2 PAQR5 PARP16 PARP8 PAX5 PBK PBX4 PC PCBP3 PCDH9 PCED1B PCNA PCOLCE2 PCSK1N PCSK5 PDE3B PDE4D PDE5A PDE7B PDGFC PDK1 PDK4 PDLIM1 PDLIM4 PDZD7 PEBP1 PEBP4 PELI1 PFAS PFKFB3 PGAP1 PGM1 PGM2L1 PHGDH PHLDA1 PHLDA2 PHLDA3 PHLDB2 PHTF1 PID1 PIF1 PIK3CG PIK3R2 PIK3R3 PIM2 PIMREG PKD2L1 PKIB PKP2 PLA2G4A PLA2G7 PLAC8 PLAC9 PLAU PLBD1 PLCB1 PLCG2 PLD1 PLD3 PLEK PLEKHA5 PLEKHG1 PLEKHG2 PLEKHO1 PLIN2 PLK1 PLOD2 PLPP1 PLPP3 PLSCR2 PLTP PLXNA2 PLXNC1 PMAIP1 PMP2 PMP22 POLB POLDIP3 POLE2 POLG2 POLQ POLR1F PON2 POSTN POU2AF1 PPA1 PPARG PPBP PPIC PPP1R13B PPP1R14A PPP1R14C PPP1R16B PPP2R2B PPP2R3A PRAG1 PRC1 PRDM1 PRDX1 PRDX4 PRF1 PRIMPOL PRKAR2B PRKCA PRKCG PRKCQ PRKX PRMT9 PROC PROCR PRPS2 PRPSAP2 PRR11 PRR16 PRSS21 PRSS3 PRXL2A PSAP PSAT1 PSD3 PSME4 PSTPIP2 PTGDS PTGR1 PTGS2 PTMS PTP4A3 PTPN13 PTPN22 PTPRM PTPRS PTTG1 PTX3 PUS10 PVALB PVR PYHIN1 QRICH2 RAB11FIP1 RAB13 RAB30 RAB39A RAB3A RAB3IL1 RAB7A RAB7B RAD51 RAD51AP1 RALA RALGPS2 RAMP1 RANBP2 RAP1GAP2 RAPGEF2 RAPGEF5 RAPH1 RASAL2 RASGRP3 RASSF8 RBFOX3 RBP1 RBP4 RCAN2 RDX RECK REEP3 RETN RETREG1 RFTN1 RFX2 RGL1 RGPD1 RGS1 RGS12 RGS13 RGS16 RGS2 RGS20 RHCG RHEX RHOB RHOC RHOH RIGI RIN2 RIPOR2 RMDN3 RMND1 RNASE1 RNASE2 RNASE6 RND3 RNF122 RNF125 RNF144B RNF150 RNF152 RNF175 RNF19B RNLS ROCK2 ROR1 RPS23 RPS6KA6 RRAS2 RRM2 RRP12 RSAD2 RSPO3 RTKN2 RTN1 RUBCN RUBCNL RUNX2 RUNX3 RUVBL2 RYR2 S100A1 S100A10 S100A11 S100A13 S100A16 S100A8 S100A9 S100B S100P SAMD12 SAMD3 SAMD4A SARNP SASH1 SCARB1 SCCPDH SCD SCG5 SCGB1A1 SCGB3A1 SCIN SDC1 SDC2 SDC4 SDF2L1 SDK2 SEC11C SECTM1 SEL1L3 SEMA3C SEMA4A SEMA7A SERP2 SERPINA1 SERPINB10 SERPINB2 SERPINB5 SERPINB9 SERPINE1 SERPINF1 SERPING1 SERPINH1 SESN2 SETBP1 SFMBT1 SFTPA1 SFTPA2 SFTPC SGCD SGIP1 SGK1 SGMS2 SGPP1 SH2D1B SH3BP4 SH3PXD2A SH3PXD2B SH3RF3 SHCBP1 SHOX2 SHROOM3 SIGLEC10 SIGLEC6 SIK2 SIPA1L3 SKAP1 SLA2 SLAMF1 SLAMF7 SLC10A1 SLC12A2 SLC12A8 SLC16A1 SLC16A10 SLC16A6 SLC19A2 SLC19A3 SLC1A2 SLC1A3 SLC20A1 SLC22A23 SLC25A18 SLC25A37 SLC25A44 SLC26A8 SLC27A4 SLC2A1 SLC2A3 SLC2A5 SLC31A1 SLC38A1 SLC41A2 SLC47A1 SLC48A1 SLC71A2 SLC7A11 SLC7A8 SLC8A1 SLC8A2 SLC9A1 SLC9A7 SLCO5A1 SMAD3 SMC2 SMOX SMPD3 SMPDL3A SMPDL3B SNAI1 SNAP23 SNAPC1 SNED1 SNRNP25 SNTB1 SNTG2 SNX10 SNX2 SNX31 SNX9 SOD2 SORBS1 SORT1 SOX4 SOX5 SPACA6 SPARC SPATS2L SPC24 SPC25 SPDYA SPECC1 SPINDOC SPOCD1 SPOCK1 SPOCK2 SPON2 SPP1 SPRED1 SPRY1 SPSB1 SPSB2 SPTBN1 SPTBN4 SPTLC3 SQSTM1 SRGAP1 SRGAP2B SRSF12 SSBP2 SSBP3 ST3GAL6 ST6GAL1 ST6GALNAC3 ST8SIA4 STAC STAP1 STARD13 STAT4 STEAP1 STK38L STMN1 STOM STON1 STON2 STRBP STX3 STXBP2 SUGCT SULF2 SULT1C2 SV2B SVIL SYAP1 SYCP2L SYN3 SYNE2 SYNGR1 SYNJ2 SYP SYT16 SYTL2 SYTL3 TACSTD2 TAF4B TANC2 TATDN1 TBC1D2 TBC1D4 TBC1D8 TBC1D9 TBCEL TBX20 TC2N TCF19 TCF4 TCF7L2 TCHH TCL1A TCOF1 TCTN3 TDO2 TDRD3 TDRD6 TEC TENM4 TENT4B TENT5A TENT5C TESK2 TEX14 TFCP2L1 TFDP2 TFF2 TFPI TFRC TGFB2 TGFBI TGM2 THADA THBD THBS1 THEMIS THRB TIAM1 TIGIT TIMP1 TIMP3 TINAGL1 TJP1 TJP2 TK1 TKTL1 TLE1 TLR4 TMC5 TMEM106C TMEM131L TMEM176A TMEM176B TMEM184C TMEM232 TMEM51 TMEM52B TMSB4X TMT1B TMTC2 TMX4 TNC TNF TNFAIP6 TNFRSF10B TNFRSF10D TNFRSF11A TNFRSF13B TNFRSF18 TNFRSF21 TNFRSF8 TNFRSF9 TNFSF10 TNFSF14 TNFSF8 TNIK TNIP3 TNNI2 TNNT1 TNS3 TOB1 TOMM40 TOP2A TOX TOX2 TPD52 TPD52L1 TPM2 TPPP3 TPSAB1 TPST1 TPX2 TRAF1 TRAF3IP3 TREM1 TREM2 TRERF1 TRHDE TRIB3 TRIM31 TRIM69 TRIM72 TROAP TSC22D1 TSHZ2 TSPAN15 TSPAN4 TSPAN5 TSPO TSPYL2 TTC28 TTC39B TTYH2 TUBA1A TUBB TULP2 TVP23A TXK TXLNB TXN TXNDC11 TXNDC16 TXNDC5 TYMS UAP1 UBASH3B UBE2C UBE2T UBTD2 UCHL1 UCK2 UGCG UHRF2 USP13 USP2 USP36 USP37 USP53 USP54 USP6NL USPL1 UST UTP6 UVRAG VAMP5 VAT1 VAV2 VAX2 VCAM1 VCAN VCL VDR VGLL3 VIL1 VIM VIPR2 VSIG4 VSNL1 WDFY4 WDR59 WDR74 WIPI2 WNT5B WWOX XCL1 XCL2 XYLT1 YBX1 YES1 YWHAH ZBTB16 ZBTB2 ZBTB44 ZBTB46 ZBTB7C ZC3H12C ZC3H3 ZC3HAV1 ZEB1 ZFAND2A ZFAT ZFX ZFY ZFYVE16 ZNF10 ZNF331 ZNF460 ZNF608 ZNF704 ZNF804A ZNF891 ZNRF1 ZSCAN31 ZSCAN9 ZWINT

Column: 12859_2021_4412_MOESM3_ESM.xlsx-Main_BioGrid_C1-A2M
Genes (1597): A4GALT AASS ABCA1 ABCA6 ABCC4 ABCG2 ABHD17C ABHD3 ABHD5 ABL1 ABLIM1 ABTB2 ABTB3 ACACB ACKR3 ACO1 ACOT1 ACOT13 ACOT7 ACOX1 ACP2 ACP5 ACSL3 ACSL4 ACSM3 ACTB ACYP2 ADAM12 ADAM17 ADAM23 ADAM28 ADAMTS17 ADAMTS2 ADAP1 ADCY3 ADCY9 ADGRB3 ADGRE2 ADGRG5 ADGRV1 ADIPOR2 ADTRP AFDN AFF3 AGPAT4 AGPAT5 AGRP AHNAK AHR AIFM1 AK5 AKAP12 AKAP6 AKR1B1 AKR1C1 AKR1C2 AKR1C3 AKR1D1 ALAS1 ALCAM ALDH1A1 ALDH1A2 ALDH2 ALG13 ALG9 ALK ALOX15B ALOX5AP AMIGO2 AMOTL1 AMPD3 AMPH ANGPTL4 ANK2 ANK3 ANKH ANKRD22 ANKRD26 ANKRD28 ANKRD55 ANLN ANOS1 ANXA1 ANXA2 AOC3 AP1B1 AP1S3 APBA2 APBB2 APIP APLP1 APOBEC3A APOBEC3C APOC1 APOE APOL2 AQP3 AR ARAP2 AREG ARHGAP10 ARHGAP24 ARHGAP31 ARHGAP32 ARHGEF28 ARL4D ARMC8 ARRDC4 ARSG ARSI ASF1B ASGR1 ASPM ASTL ATAD1 ATAD2 ATF3 ATF6 ATF7IP2 ATOSA ATP1B1 ATP1B3 ATP2B4 ATP2C1 ATP6V0D2 AURKA AURKB AUTS2 AVEN AVPI1 AXDND1 AXL AZI2 B3GALNT2 BAALC BACH2 BAG3 BAIAP2 BANK1 BASP1 BATF BBLN BCAR3 BCAS2 BCAT1 BCL11A BCL11B BCL2 BCL2A1 BCL2L11 BCL7A BCR BEX1 BEX3 BFSP2 BHLHE41 BICDL1 BIRC3 BIRC5 BIRC7 BLK BLOC1S2 BLVRB BMP6 BNC2 BORCS5 BRAT1 BRCA2 BRI3 BRIP1 BSG BTG2 BUB1B C10orf90 C12orf75 C16orf54 C1QA C1QB C1QC C1QTNF1 C1orf21 C2 C5AR2 C8B C9 CA12 CA2 CA8 CABLES1 CADM1 CADPS2 CALB1 CALM3 CAMK1D CAMK2D CAMK4 CAMP CAPG CARD11 CARMIL1 CASS4 CAVIN2 CAVIN3 CBFA2T3 CBLB CCDC138 CCDC18 CCDC181 CCDC30 CCDC80 CCDC83 CCDC88A CCL13 CCL18 CCL2 CCL20 CCL21 CCL22 CCL23 CCL3 CCL4 CCL4L2 CCL5 CCL7 CCNA2 CCNB1 CCNB2 CCND1 CCND2 CCSER1 CD109 CD14 CD163 CD177 CD1A CD1B CD1E CD2 CD207 CD22 CD226 CD247 CD274 CD28 CD2AP CD300E CD36 CD3D CD3E CD3G CD59 CD6 CD63 CD69 CD7 CD70 CD74 CD79A CD79B CD80 CD83 CD84 CD86 CD8A CD9 CDA CDC14A CDC20 CDC25C CDC42BPB CDCA3 CDCA5 CDCA8 CDCP1 CDH1 CDH20 CDH23 CDK1 CDK6 CDKN2A CDKN2C CDKN3 CDT1 CEACAM8 CEBPD CEMIP CEMIP2 CENPA CENPE CENPF CENPK CENPM CENPO CENPP CENPU CENPW CEP128 CEP44 CEP55 CEP78 CERS4 CERS6 CFAP161 CFAP251 CFD CHAF1A CHCHD10 CHCHD6 CHDH CHI3L1 CHIT1 CHKA CHN1 CHN2 CHRM3 CHST15 CHSY1 CIRSR CIT CITED2 CKAP2L CKB CKS1B CKS2 CLCN3 CLDN12 CLEC10A CLEC11A CLEC17A CLEC1A CLEC2D CLEC4E CLEC4F CLEC5A CLIC2 CLIC3 CLIC4 CLIP2 CLMB CLNK CLSPN CLU CMC1 CMSS1 CMTM8 CNOT6L CNR1 COL19A1 COL1A1 COL1A2 COL23A1 COL4A2 COL6A1 COL6A2 COLEC12 COMT CORO2A COXFA4L3 CPE CPM CPVL CRABP2 CRADD CREB5 CREG1 CRIM1 CRIP1 CRIP2 CRISPLD2 CRYAB CRYBG1 CRYM CSF1 CSF2 CSF2RA CSGALNACT1 CST3 CST6 CST7 CSTA CSTB CTAG2 CTH CTLA4 CTNNAL1 CTSA CTSB CTSC CTSG CTSK CTSL CTSW CTSZ CTTN CTTNBP2NL CXADR CXCL1 CXCL13 CXCL14 CXCL2 CXCL5 CXCL8 CXCL9 CXCR3 CYB5A CYP1B1 CYP20A1 CYP27A1 CYP7B1 CYSLTR2 CYTH3 DAAM2 DAB2 DACH1 DAPK2 DAPP1 DBF4B DBI DBT DCN DDHD1 DDIT3 DDX60L DEFB1 DENND4C DENND5A DEPP1 DGKH DHRS3 DHRS9 DHX33 DHX34 DIAPH3 DIP2C DIXDC1 DLC1 DNAAF1 DNAH2 DNAH5 DNAH6 DNAJA1 DNAJA4 DNAJB1 DNAJB4 DNAJC5B DNASE2 DNASE2B DNM1 DNMBP DOCK11 DOCK3 DOCK4 DOK7 DOP1B DPF3 DPP4 DPYS DPYSL3 DRAM1 DST DTNA DTYMK DUSP16 DUSP4 DUSP6 DUT DYSF E2F1 E2F8 EBF1 EBI3 ECE1 EDA EDARADD EEIG1 EEPD1 EFNA5 EGLN1 EGR1 EGR2 EIF2AK3 EIF4A3 ELANE ELOVL7 EMP1 EMP2 ENOX1 ENPP2 ENPP3 ENTPD7 EPAS1 EPB41L1 EPB41L2 EPB41L4A EPB41L5 EPHB1 EPHX2 EPN2 EPS8 EPSTI1 EREG ERN1 ERO1B ERRFI1 ESCO2 ESR2 ETS1 ETV3 ETV7 EVL EXT1 EZH2 F11 F13A1 F3 FABP3 FABP4 FABP5 FADS1 FADS2 FAIM FAM110B FAM111B FAM117B FAM13A FAM168A FAM20C FAM3B FAM89A FARP1 FARP2 FBLIM1 FBN1 FBP1 FBXL2 FBXO32 FBXO45 FCAR FCER1A FCER2 FCGBP FCGR1A FCGR2B FCGR3A FCHO1 FCHO2 FCHSD2 FCN1 FDFT1 FDX1 FER FGD2 FGD4 FGD5 FGF10 FGF13 FGF18 FGFBP2 FGFR1 FGL2 FHIP1A FHIP2A FHIT FHL1 FILIP1L FLNB FLT1 FLT3 FLVCR2 FMN1 FMNL2 FN1 FNDC3A FNIP2 FOLR1 FOLR3 FOXK2 FOXO1 FPR2 FRMD4A FRY FSTL3 FTH1 FTL FUCA1 FXR2 FYN G0S2 GAB1 GADD45A GADD45B GAL GALM GAPDH GART GAS2L3 GAS7 GATA3 GBE1 GBP1 GBP3 GBP5 GCH1 GCHFR GCLC GCLM GCNT2 GCSAM GDA GDF11 GDF15 GEM GFOD1 GGH GINS2 GIPC1 GJB2 GK GLCCI1 GLDC GLIS3 GLRX GLT1D1 GLUD1 GLUL GM2A GNG11 GNG2 GNG4 GNG7 GNLY GOLIM4 GOLM1 GPA33 GPAT3 GPC4 GPC5 GPC6 GPD1 GPR137B GPR141 GPR183 GPRC5A GPX3 GRAMD1B GRAMD2B GRB10 GRIP2 GRK5 GRN GSN GSTO2 GTF2IRD1 GTSE1 GYS1 GZMA GZMB HAMP HAUS2 HAUS6 HBB HBEGF HCK HDAC9 HEATR5B HECTD1 HELB HERC5 HERPUD1 HES1 HES4 HEXB HEY1 HIP1 HIVEP1 HIVEP2 HK2 HLA-DMB HLA-DPA1 HLA-DPB1 HLA-DQA1 HLA-DQB1 HLA-DQB2 HLA-DRA HLA-DRB1 HLA-DRB5 HMG20B HMGA1 HMGB2 HMGB3 HMGCS1 HMGN2 HMMR HMOX1 HNF1A HOMER1 HOMER2 HOPX HOXA3 HP HPGDS HRH1 HRK HS3ST2 HS3ST3B1 HSD11B1 HSD3B7 HSH2D HSP90AA1 HSP90B1 HSPA1A HSPA5 HSPB1 HSPD1 HSPG2 HSPH1 HTRA1 HTRA4 HYCC1 ICA1 ICOS ID2 ID3 IDH1 IDO1 IER2 IER3 IER5 IFI27 IFI44L IFIT1 IFIT2 IFIT3 IFITM2 IFITM3 IFNG IFNLR1 IFRD1 IFT122 IGF1R IGF2BP2 IGFBP2 IGFBP6 IGLL5 IGSF6 IHO1 IKZF2 IKZF3 IL10 IL12RB1 IL12RB2 IL15 IL17RB IL18R1 IL1A IL1B IL1R1 IL1R2 IL1RAP IL1RN IL21R IL32 IL33R IL6 IL7R INPP5A INPP5F INSIG1 INSR INTS6 IQCN IQGAP3 IRAG2 IRAK2 IRF4 IRF8 ISG15 ITGA6 ITGA7 ITGAD ITGB1BP1 ITGB3 ITGB4 ITGB5 ITGB8 ITK ITM2A ITM2C ITPKB JADE3 JAKMIP2 JAML JARID2 JCHAIN JMY JSRP1 JUN KANK1 KAZN KCNA2 KCNAB1 KCNE1 KCNIP1 KCNJ15 KCNJ2 KCNMA1 KDM2B KEL KHDRBS3 KIF14 KIF16B KIF18A KIF18B KIF20A KIF26B KIF2C KIR2DL4 KIR3DL1 KLF12 KLHDC8B KLHL14 KLHL15 KLHL25 KLHL29 KLHL6 KLK4 KLRC1 KLRC2 KLRD1 KLRG1 KNL1 KPNA2 KRT17 KSR1 KYNU LAIR2 LAMB1 LAPTM4B LARGE1 LDHB LDHC LDLR LDLRAD4 LEF1 LGALS1 LGALS2 LGALS3 LGALS3BP LGMN LGR4 LIF LILRB4 LIMA1 LINGO2 LMCD1 LMNA LONRF3 LPAR1 LPAR3 LPL LRCH1 LRIG1 LRPAP1 LRRC23 LRRK2 LSAMP LSP1 LTA4H LTB LTC4S LY6E LYPD3 LYVE1 LYZ LZTS1 MACC1 MAD2L1 MAEL MAFB MALT1 MAML3 MANF MAOB MAP3K13 MAP3K7CL MAP4K4 MAPRE2 MARCKS MARCKSL1 MAST4 MATK MB21D2 MCEMP1 MCF2L2 MCM7 MCTP2 MDC1 MDK MDM2 ME1 MED12L MEF2C MELK MERTK MET MFHAS1 MGAM MGAT3 MGLL MGST1 MGST3 MIS18BP1 MITF MKI67 MLKL MLPH MME MMP1 MMP10 MMP12 MMP2 MMP7 MMP9 MN1 MND1 MNDA MOB1B MOB3B MPC2 MPZL3 MRC1 MREG MRPS33 MRPS6 MS4A1 MS4A4A MS4A5 MSLN MSMO1 MSR1 MT1E MT1F MT1G MT1H MT1M MT1X MT2A MTBP MTO1 MTSS1 MUCL1 MX1 MXD3 MYBL1 MYBL2 MYC MYL6B MYL9 MYLIP MYO1D MYO1E MYO6 MYOF MYOM2 NAALAD2 NAF1 NAMPT NARS2 NAV1 NAV2 NCALD NCAM1 NCAM2 NCAPH NCEH1 NCF1 NCKAP5 NCKAP5L NCS1 NDC80 NDP NDRG1 NDUFS3 NEBL NEDD4L NEDD9 NEFL NEK1 NEK2 NELFCD NELL2 NET1 NFAM1 NFATC2 NFE2L3 NFIA NFKB1 NFKBIA NFKBID NHSL1 NID1 NKD1 NKG7 NKX3-1 NLRP3 NMB NNMT NOP10 NPAS2 NPHP4 NPHS1 NR1H3 NR4A1 NR4A3 NRIP1 NRN1 NRP1 NRP2 NRXN3 NTRK2 NUF2 NUPR1 NUSAP1 OAS1 OASL OFD1 OPN3 OPRK1 ORAI1 OSBPL10 OSBPL11 OSBPL1A OSBPL3 OSBPL8 OSM OTUD1 P2RX1 P2RX7 P2RY14 P2RY8 P3H2 P4HA1 PADI2 PADI4 PAG1 PAK1 PALD1 PALLD PAM PAPLN PAPOLG PAPSS2 PAQR5 PARP16 PARP8 PAX5 PBX4 PC PCBP3 PCDH9 PCED1B PCNA PCSK1N PCSK5 PDE3B PDE4D PDE7B PDGFC PDK1 PDK4 PDLIM1 PDLIM4 PEBP1 PEBP4 PELI1 PFAS PFKFB3 PGAP1 PGM1 PHGDH PHLDA1 PHLDA2 PHLDA3 PHLDB2 PHTF1 PID1 PIF1 PIK3CG PIM2 PIMREG PKD2L1 PKP2 PLA2G4A PLA2G7 PLAC8 PLAC9 PLAU PLBD1 PLCB1 PLCG2 PLD3 PLEK PLEKHA5 PLEKHG1 PLEKHG2 PLEKHO1 PLIN2 PLK1 PLOD2 PLPP1 PLPP3 PLSCR2 PLTP PLXNA2 PLXNC1 PMAIP1 PMP2 PMP22 POLB POLDIP3 POLE2 POLG2 POLR1F PON2 POSTN POU2AF1 PPA1 PPARG PPBP PPIC PPP1R13B PPP1R14A PPP1R14C PPP1R16B PPP2R2B PPP2R3A PRAG1 PRC1 PRDM1 PRDX1 PRDX4 PRF1 PRIMPOL PRKAR2B PRKCA PRKCG PRKX PRMT9 PROC PROCR PRPS2 PRPSAP2 PRR11 PRR16 PRSS21 PRSS3 PRXL2A PSAP PSAT1 PSD3 PSME4 PSTPIP2 PTGDS PTGS2 PTMS PTP4A3 PTPN13 PTPN22 PTPRM PTPRS PTTG1 PTX3 PUS10 PVALB PVR QRICH2 RAB11FIP1 RAB13 RAB3A RAB3IL1 RAB7A RAB7B RAD51 RAD51AP1 RALA RALGPS2 RAMP1 RANBP2 RAP1GAP2 RAPGEF2 RAPGEF5 RAPH1 RASAL2 RASGRP3 RASSF8 RBFOX3 RBP4 RCAN2 RDX RECK REEP3 RETN RETREG1 RFTN1 RFX2 RGL1 RGPD1 RGS1 RGS12 RGS13 RGS16 RGS2 RGS20 RHCG RHEX RHOB RHOC RHOH RIGI RIN2 RIPOR2 RMDN3 RMND1 RNASE1 RNASE2 RNASE6 RND3 RNF122 RNF125 RNF144B RNF175 RNF19B RNLS ROCK2 RPS23 RRAS2 RRM2 RRP12 RSAD2 RSPO3 RTN1 RUBCN RUBCNL RUNX2 RUNX3 RUVBL2 RYR2 S100A10 S100A11 S100A13 S100A16 S100A8 S100A9 S100B S100P SAMD12 SAMD3 SAMD4A SARNP SASH1 SCARB1 SCCPDH SCD SCG5 SCGB1A1 SCGB3A1 SCIN SDC2 SDC4 SDF2L1 SDK1 SDK2 SEC11C SECTM1 SEL1L2 SEL1L3 SEMA3C SEMA4A SERPINA1 SERPINB10 SERPINB2 SERPINB5 SERPINB9 SERPINE1 SERPINF1 SERPING1 SERPINH1 SESN2 SFMBT1 SFTPA1 SFTPA2 SFTPC SGCD SGIP1 SGK1 SGMS2 SGPP1 SH2D1B SH3BP4 SH3PXD2A SH3PXD2B SH3RF3 SHCBP1 SHOX2 SHROOM3 SIGLEC10 SIK2 SIPA1L3 SKAP1 SLA2 SLAMF1 SLAMF7 SLC10A1 SLC12A2 SLC12A8 SLC16A1 SLC16A10 SLC16A6 SLC19A2 SLC19A3 SLC1A3 SLC20A1 SLC22A23 SLC25A18 SLC25A37 SLC25A44 SLC27A4 SLC2A1 SLC2A3 SLC31A1 SLC38A1 SLC41A2 SLC47A1 SLC48A1 SLC71A2 SLC7A11 SLC7A8 SLC8A1 SLC8A2 SLC9A1 SLC9A7 SLCO5A1 SMAD3 SMC2 SMOX SMPDL3A SMPDL3B SNAI1 SNAP23 SNAPC1 SNED1 SNRNP25 SNTB1 SNX10 SNX2 SNX9 SOD2 SORBS1 SORT1 SOX4 SOX5 SPAG4 SPARC SPATS2L SPC24 SPC25 SPDYA SPECC1 SPOCD1 SPOCK1 SPOCK2 SPON2 SPP1 SPRED1 SPRY1 SPSB1 SPSB2 SPTBN1 SPTBN4 SPTLC3 SQSTM1 SRGAP1 SRGAP2B SRSF12 SSBP2 SSBP3 ST3GAL6 ST6GAL1 ST6GALNAC3 ST8SIA4 STAC STARD13 STAT4 STEAP1 STK38L STMN1 STOM STON1 STON2 STRBP STX3 STXBP2 SUGCT SULF2 SULT1C2 SV2B SVIL SYAP1 SYCP2L SYNGR1 SYNJ2 SYTL2 SYTL3 TACSTD2 TAF4B TANC2 TATDN1 TBC1D2 TBC1D4 TBC1D8 TBC1D9 TBCEL TBX20 TC2N TCEAL9 TCF19 TCF4 TCF7L2 TCL1A TCOF1 TCTN3 TDO2 TDRD3 TDRD6 TEC TENM4 TENT4B TENT5A TENT5C TESK2 TEX14 TFCP2L1 TFDP2 TFF2 TFPI TFRC TGFBI TGM2 THADA THBD THBS1 THEMIS THRB TIAM1 TIMP1 TIMP3 TINAGL1 TJP1 TJP2 TK1 TKTL1 TLR4 TMC5 TMEM106C TMEM131L TMEM176A TMEM176B TMEM184C TMEM232 TMEM51 TMEM52B TMSB4X TMT1B TMTC2 TMX4 TNF TNFAIP6 TNFRSF10B TNFRSF10D TNFRSF13B TNFRSF18 TNFRSF21 TNFRSF8 TNFRSF9 TNFSF10 TNFSF14 TNFSF8 TNIK TNIP3 TNNI2 TNNT1 TNS3 TOB1 TOMM40 TOP2A TOX TOX2 TPD52 TPM2 TPPP3 TPST1 TPX2 TRAF1 TRAF3IP3 TREM1 TREM2 TRERF1 TRHDE TRIM69 TRIM72 TROAP TSC22D1 TSHZ2 TSPAN15 TSPAN4 TSPO TSPYL2 TTC28 TTC39B TTYH2 TUBA1A TUBB TULP2 TVP23A TXK TXLNB TXN TXNDC11 TXNDC16 TXNDC5 TYMS UAP1 UBASH3B UBE2C UBE2T UBTD2 UCHL1 UCK2 UGCG USP13 USP2 USP36 USP37 USP53 USP54 USP6NL USPL1 UST UTP6 UVRAG VAMP5 VAT1 VAV2 VAX2 VCAM1 VCAN VCL VDR VGLL3 VIL1 VIM VIPR2 VSIG4 VSNL1 WDFY4 WDR59 WDR74 WIPI2 WWOX XCL1 XCL2 XYLT1 YBX1 YES1 YWHAH ZBTB16 ZBTB2 ZBTB44 ZBTB46 ZBTB7C ZC3H12C ZC3H3 ZC3HAV1 ZEB1 ZFAND2A ZFX ZFY ZFYVE16 ZNF10 ZNF331 ZNF608 ZNF704 ZNF804A ZNF891 ZNRF1 ZSCAN31 ZWINT
